Source: Rummagene, which extracts columns of genes from supplementary tables. Genes are given as human symbols even where the study used another organism, and not in the table's order.

Genes (290): ABCC3, ABL2, ACAA2, ACADL, ADGRE2, AGPAT4, AHNAK, AKAIN1, AKT2, AMER3, ANTXR1, APOBEC3A_B, AREG, ARHGAP27, ARHGAP28, ARHGAP32, ATP6V0A2, BCL2L13, BEST1, BICDL1, BLTP3B, BMP2K, BPNT1, BRPF3, C10orf53, C1S, CACNA1S, CACNG6, CARD14, CASP10, CC2D2A, CCDC117, CCDC178, CCDC85B, CCL20, CCL4, CD247, CD28, CD84, CDCP1, CENPA, CFAP107, CFAP157, CFAP73, CHI3L1, CHRM5, CKAP2, CLEC4D, CLIC4, CLPTM1, CLSPN, CLSTN3, CLTCL1, CMTM3, CNTNAP4, COA1, COL28A1, COMMD5, COPA, CRB1, CTU2, CYGB, DCLRE1B, DHH, DHX34, DIP2A, DKK4, DLK2, DLX1, DPP9, DTX3, E2F4, EDARADD, EEF1A2, EEPD1, EHMT2, ELAPOR1, ELL2, ELOVL6, ENKUR, ENO1, EPB41, EPHB1, EPHB2, EPPK1, ERF, ESR2, EXOSC10, FAAP20, FBF1, FBXO38, FBXW2, FCAR, FGF19, FGFR3, FGFR4, FIZ1, FKBP10, FKBP15, FKBP4, FLOT1, FN1, FNDC11, FOXN3, FOXO3B, GAPDHS, GART, GBP5, GDF3, GH2, GIPC3, GLYR1, GNAT3, GNB4, GNL1, GOLGA7B, GPR19, GPR27, GPSM1, GTF2A1L, GTF2I, GYPA, H4C8, HAPLN1, HAVCR2, HDAC9, HEMGN, HEXA, HKDC1, HLA-DOA, IL12RB1, IL22, IL2RA, INVS, ITGA8, ITGAD, ITSN2, KCTD5, KITLG, KRT6B, KY, LAIR1, LAMP1, LAT, LCOR, LDLR, LMBR1, LNPEP, LTB4R2, LYZL6, LZTS1, MAPK14, MARK4, MC1R, MCL1, MCOLN2, MDM4, MFAP3L, MICAL2, MMP14, MNT, MPRIP, MRTFA, MS4A1, MSR1, MSX1, MTSS1, MYBPC3, MYF6, MYO7A, NCKAP1L, NCOR2, NDOR1, NEFL, NKD1, NLRC4, NMUR2, NOS1, NR2F6, NRSN2, NUSAP1, ODF1, OPN4, OR4D2, OR51B5, OSBPL7, OSM, OVOL2, P2RX6, PATL1, PBOV1, PCDH9, PCM1, PCNX2, PDCD4, PDZD7, PEX11G, PEX5L, PIEZO2, PIP5K1A, POLH, POMGNT1, PPIF, PPP2CB, PTPN7, PYGB, QRFPR, RALGAPA1, RANBP3, RASGEF1A, RASGRF1, RASSF4, RBMS2, RCC1L, RECQL5, RGS1, RGS6, RIPOR3, RNF32, RRP12, S1PR3, SAR1A, SCN2B, SDS, SERPINB13, SERPINB9, SEZ6L2, SLC12A3, SLC19A1, SLC25A47, SLC39A14, SLC39A8, SLC7A11, SLCO2B1, SMPD3, SNN, SNX20, SNX25, SOX10, SP1, SRD5A2, SRL, ST6GAL1, STAMBPL1, STEAP3, STEAP4, SYNGR1, SYNPO2L, SYTL1, TCF15, TCF3, TCL1A, TCP11L2, TFF2, TGFA, THAP2, THOC6, TLE6, TLN1, TLX2, TMC8, TMCO4, TMEM229B, TMEM63A, TMPRSS4, TNFAIP1, TNK2, TOX4, TRIM14, TRPV3, UBE2H, UBE2J2, UBE2O, UBE2S, UGT1A6, UNC13C, VWA3A, WDR1, WDR27, WDR4, WFDC6, WNT2B, WWC1, YME1L1, ZBTB20, ZNF214, ZNF557, ZNF627, ZNF780A, ZNF92
Column: 12859_2023_5556_MOESM5_ESM.xlsx-Table_S4-gene
Caption: Additional file 5: Table S4.Gene list of 355 UE transcripts detected by eLNNpairedCov

Genes (46): ADAMTSL1, ADRA1A, APOL4, ARHGAP42, ATP2B2, BMP7, BTRC, CAPN13, CASR, CDC25A, CFAP70, CLDN23, COMMD9, CPEB3, CRLS1, CWH43, CYP2U1, DKK3, DST, ERVV-1, FITM2, IL36RN, IVL, KNDC1, LRRIQ3, MEX3C, MTHFD2L, NHERF4, NHSL1, NPBWR2, NXPH2, PRR5-ARHGAP8, RAD54L2, RAG2, SLC44A4, TFB2M, TSHZ2, TSPAN10, YBX1, ZC3H15, ZNF208, ZNF235, ZNF365, ZNF595, ZNF609, ZNF816-ZNF321P
Column: 12859_2023_5556_MOESM3_ESM.xlsx-Table_S2-gene
Caption: Additional file 3: Table S2.Gene list of 55 OE transcripts detected by eLNNpairedCov

Genes (48): ADAMTSL1, ADRA1A, APOL4, ARHGAP42, ARHGAP5, ATP2B2, BMP7, BOD1L1, BTRC, CAPN13, CASR, CDC25A, CFAP70, CLDN23, COMMD9, CPEB3, CRLS1, CWH43, CYP2U1, DKK3, DST, ERVV-1, FITM2, IL36RN, IVL, KNDC1, LRRIQ3, MEX3C, MTHFD2L, NHERF4, NHSL1, NPBWR2, NXPH2, PRR5-ARHGAP8, RAD54L2, RAG2, SLC44A4, TFB2M, TSHZ2, TSPAN10, YBX1, ZC3H15, ZNF208, ZNF235, ZNF365, ZNF595, ZNF609, ZNF816-ZNF321P
Column: 12859_2023_5556_MOESM4_ESM.xlsx-Table_S3-gene
Caption: Additional file 4: Table S3.Gene list of 59 OE transcripts detected by eLNNpairedCov.SEM

Genes (289): ABCC3, ABL2, ACAA2, ACADL, ADGRE2, AGPAT4, AHNAK, AKAIN1, AKT2, AMER3, ANTXR1, APOBEC3A_B, AREG, ARHGAP27, ARHGAP28, ARHGAP32, ATP6V0A2, BCL2L13, BEST1, BICDL1, BLTP3B, BMP2K, BPNT1, BRPF3, C10orf53, C1S, CACNA1S, CACNG6, CARD14, CASP10, CC2D2A, CCDC117, CCDC178, CCDC85B, CCL20, CCL4, CD247, CD28, CD84, CDCP1, CENPA, CFAP107, CFAP157, CFAP73, CHI3L1, CHRM5, CKAP2, CLEC4D, CLIC4, CLPTM1, CLSPN, CLSTN3, CLTCL1, CMTM3, CNTNAP4, COA1, COL28A1, COMMD5, COPA, CRB1, CTU2, CYGB, DCLRE1B, DHH, DHX34, DIP2A, DKK4, DLK2, DLX1, DPP9, DTX3, E2F4, EDARADD, EEF1A2, EEPD1, EHMT2, ELAPOR1, ELL2, ELOVL6, ENKUR, ENO1, EPB41, EPHB1, EPHB2, EPPK1, ERF, ESR2, FAAP20, FBF1, FBXO38, FBXW2, FCAR, FGF19, FGFR3, FGFR4, FIZ1, FKBP10, FKBP15, FKBP4, FLOT1, FN1, FNDC11, FOXN3, FOXO3B, GAPDHS, GART, GBP5, GDF3, GH2, GIPC3, GLYR1, GNAT3, GNB4, GNL1, GOLGA7B, GPR19, GPR27, GPSM1, GTF2A1L, GTF2I, GYPA, H4C8, HAPLN1, HAVCR2, HDAC9, HEMGN, HEXA, HKDC1, HLA-DOA, IL12RB1, IL22, IL2RA, INVS, ITGA8, ITGAD, ITSN2, KCTD5, KITLG, KRT6B, KY, LAIR1, LAMP1, LAT, LCOR, LDLR, LMBR1, LNPEP, LTB4R2, LYZL6, LZTS1, MAPK14, MARK4, MC1R, MCL1, MCOLN2, MDM4, MFAP3L, MICAL2, MMP14, MNT, MPRIP, MRTFA, MS4A1, MSR1, MSX1, MTSS1, MYBPC3, MYF6, MYO7A, NCKAP1L, NCOR2, NDOR1, NEFL, NKD1, NLRC4, NMUR2, NOS1, NR2F6, NRSN2, NUSAP1, ODF1, OPN4, OR4D2, OR51B5, OSBPL7, OSM, OVOL2, P2RX6, PATL1, PBOV1, PCDH9, PCM1, PCNX2, PDCD4, PDZD7, PEX11G, PEX5L, PIEZO2, PIP5K1A, POLH, POMGNT1, PPIF, PPP2CB, PTPN7, PYGB, QRFPR, RALGAPA1, RANBP3, RASGEF1A, RASGRF1, RASSF4, RBMS2, RCC1L, RECQL5, RGS1, RGS6, RIPOR3, RNF32, RRP12, S1PR3, SAR1A, SCN2B, SDS, SERPINB13, SERPINB9, SEZ6L2, SLC12A3, SLC19A1, SLC25A47, SLC39A14, SLC39A8, SLC7A11, SLCO2B1, SMPD3, SNN, SNX20, SNX25, SOX10, SP1, SRD5A2, SRL, ST6GAL1, STAMBPL1, STEAP3, STEAP4, SYNGR1, SYNPO2L, SYTL1, TCF15, TCF3, TCL1A, TCP11L2, TFF2, TGFA, THAP2, THOC6, TLE6, TLN1, TLX2, TMC8, TMCO4, TMEM229B, TMEM63A, TMPRSS4, TNFAIP1, TNK2, TOX4, TRIM14, TRPV3, UBE2H, UBE2J2, UBE2O, UBE2S, UGT1A6, UNC13C, VWA3A, WDR1, WDR27, WDR4, WFDC6, WNT2B, WWC1, YME1L1, ZBTB20, ZNF214, ZNF557, ZNF627, ZNF780A, ZNF92
Column: 12859_2023_5556_MOESM6_ESM.xlsx-Table_S5-gene
Caption: Additional file 6: Table S5.Gene list of 352 UE transcripts detected by eLNNpairedCov.SEM

Paper: PMC10633962
